Gene lists read by software from the paper's tables and supplementary files (Rummagene). Names were converted to human gene symbols, whatever the organism studied; row order is not kept.

Genes (5): TWIST1, SNAI1, TP63, ZEB1, SNAI2
Column: NIHMS1941900-supplement-1.pdf-6-Unnamed_15

Genes (25): PECAM1, CD34, PDGFRB, CD36, ITGB1, PROM1, THY1, CD14, ITGA6, CD9, CDH3, EGFR, ITGB3, CD200, CD44, CD24, PTPRC, NT5E, ITGB4, ITGAV, CDH1, ICAM1, CD47, MCAM, ALCAM
Column: NIHMS1941900-supplement-2.xlsx-CyTOF_AB-Marker

Genes (26): ALCAM, EPCAM, PDGFRB, CD24, CDH1, CDH3, ITGAV, CD44, ITGB4, PROM1, ICAM1, CD14, MCAM, PROCR, EGFR, TSPAN8, LY6D, ITGB3, ITGA2, CD47, ATXN1, CD9, KIT, CD200, ITGB1, NT5E
Column: NIHMS1941900-supplement-3.xlsx-Marker_Positivity-FinClust

Genes (183): MAFB, RARA, SNAI1, ZNF672, HES6, ZNF385A, TBX3, NFE2L2, ZNF784, NR0B2, SOX4, IRF1, TIGD2, ZNF189, NR1D2, PPARG, PPARD, SREBF1, ID1, TIPARP, NCOA3, ZSCAN21, TSC22D2, BMP2, MLXIPL, ERF, ZBTB16, ZBTB43, MAFK, ZNF281, NR1D1, ZNF703, NR1H4, FOS, ARID5B, RELB, ZBTB7B, MAFF, FOSL2, ZNF425, ETS2, BMAL1, ZBED1, ATF3, JUN, IRF9, CREM, LENG9, MXD4, HHEX, TFAP2C, PPP1R10, ID3, ZNF362, ZBTB25, IRX3, ZNF394, IRF6, ARID3A, KLF6, ZNF217, ELF5, NR4A3, ID2, HES1, PAWR, ZNF746, HLX, NFE2L1, CREB3L3, H1-0, TCEAL8, NR4A2, SMAD1, KLF10, FOXO1, RXRA, SOX9, ZFP36L2, H1-2, ZFP36, KLF13, HOPX, STAT3, MYC, EGR3, MAF, REPIN1, TCF23, ZNF503, DBP, ELF3, DNAJC1, ZNF467, CEBPG, ZC3H10, ZNF79, HEY1, FOXA1, KLF3, SMAD7, TGIF1, ZNF317, ZNF558, MXI1, DDIT3, RNF166, GZF1, U2AF1L4, ZNF34, PRR3, SKIL, HES4, ZNF597, RUNX1, RORC, TSC22D4, CREB3, TFCP2L1, ETV3, NR4A1, CEBPB, HES7, SEMA4A, TEF, THAP2, ZNF23, ZBED3, BACH1, ZBTB2, TFE3, ANKZF1, EGR1, EGR2, XBP1, ATF4, ZNF354A, REL, GRHL1, ZNF18, KLF2, KLF9, GTF2IRD2, TSC22D3, ZFP36L1, ZNF410, FOXO4, NFIL3, MNT, VDR, FOSB, MAFG, ZBTB1, MEF2D, EHF, ZKSCAN5, SRF, KLF5, JDP2, TBX6, MXD1, KLF4, ZBTB3, ZNF395, EPAS1, TSC22D1, BCL6, ATF5, ZBTB10, KLF11, KLF15, ZNF143, JUND, FOXQ1, ZNF165, ZNF274, ZNF331, CEBPA, HBP1, RAPGEF3, HIF1A, JUNB, PRDM1
Column: NIHMS1941900-supplement-4.xlsx-APhi_Enrichr-Term

Genes (244): TSHZ2, CREB3L3, HOXA5, NR4A3, DDIT3, KLF10, MAFG, MXI1, HIF1A, ZNF524, FOXA3, FOXA1, SOX8, SREBF1, NR1H2, JUN, MYPOP, MSX2, BACH1, PRRX2, ETV3L, TSHZ3, SOX4, RARA, BACH2, PPARG, AEBP2, FOXO3, MKX, SKIL, KLF5, ZNF792, E2F6, OLIG1, RORA, ELK3, MAFK, BCL11B, SOX10, TFCP2L1, CEBPA, ATOH1, ZNF394, ELF5, MEIS1, ATF5, ZNF274, GATA6, TET2, FOXC2, AHR, EGR2, ZBTB7B, ATF3, PBX3, BCL6, FOXL1, ZXDB, HIC1, EPAS1, NR1I2, KLF1, STAT3, GATA4, XBP1, IRF1, HEYL, RORC, OSR1, SOX13, NFE2L2, FOXJ2, NR3C2, NFKB2, ATOH8, SATB1, THRA, CDX1, SOX2, ZBTB21, NR1H4, GLMP, NFE2, CREB3L1, MITF, DLX3, ZNF217, NR4A2, ZNF362, ZNF267, HOXB7, LIN54, MAX, MSC, ZNF410, MAFB, HOXA9, ZNF672, HEY1, MECOM, KLF9, PRRX1, STAT5A, NR1D1, ERG, SOX18, FOSL1, MAFF, MAF, NFIL3, RXRA, BHLHE40, ZBTB43, IRX5, ETS2, CEBPD, JDP2, ESR1, MBNL2, KLF6, USF3, KLF2, MEOX1, TP63, NFATC1, CDX2, FOXA2, PGR, GRHL2, ARID5B, ZNF385A, HEY2, SP6, ZBTB16, TCF21, ISX, RELA, CREBL2, ELF1, ZNF575, HLX, FOS, USF2, TAL1, CREB3L4, NR3C1, KLF4, RUNX1, ETS1, NR5A1, NFATC4, RLF, HNF4A, HES1, ETV3, ZBED3, MEOX2, KLF11, FOXI1, GATA2, FOXN3, FOSL2, JUND, L3MBTL3, PBX4, MYC, SMAD3, PRDM8, BHLHE41, CREM, ZXDA, ZNF331, ASCL3, VDR, SNAI1, ELF3, ZNF117, MYOD1, SNAI2, JAZF1, HNF4G, NFIC, SOX9, RUNX2, KLF15, CSRNP1, TRPS1, TGIF1, SOX17, SPDEF, HBP1, HHEX, MXD1, ARID5A, MYB, TFAP2A, EGR3, IRF6, NR4A1, NANOG, EGR1, AR, PRDM1, MNT, TBX10, KLF3, TFAP2C, HIF3A, HIVEP3, FOXO4, PAX8, GATA3, FOSB, MLXIPL, ZNF460, HOXC10, REL, NR2F2, HNF1B, STAT6, ZBTB10, PLSCR1, OSR2, THAP2, BMAL1, TBX3, CREB5, FOXO1, FOXS1, MYRFL, PPARD, CREB3, CEBPB, AEBP1, TCF7L2, EBF1, CCDC17, JUNB, LTF, NR1H3, TSHZ1, ZBED6, LHX6, HOXB13
Column: NIHMS1941900-supplement-4.xlsx-APhi_CHEA-TF

Genes (247): TP63, ADNP, TCF15, ZNF691, ZBED4, ZNF90, HES1, ZNF589, ZNF888, ZNF202, SPEN, ZNF296, ADNP2, MTERF1, RFX5, ZNF35, E2F3, ZNF121, ZFP69B, E2F5, STAT1, BHLHE23, ZKSCAN8, ZNF410, ETV4, MTF2, NME2, REXO4, XPA, ZNF668, HOXA1, ZNF770, DNMT1, E2F6, IRF3, FOXM1, BRF2, CBX2, FOXK2, THAP7, ZNF138, ZNF587B, ZNF286A, GABPA, ARNT, NR2C2, SREBF2, ESRRA, HMGA1, ZNF232, CENPB, ZNF581, ZNF775, MYBL2, MYC, ATF4, SAFB, ZNF749, PITX1, ZNF625, ZNF576, GRHL3, ZNF277, ZNF280B, SETDB1, SMAD4, ZNF750, ZBTB12, TP73, TCF7L2, SNAPC5, ZNF239, THAP11, KLF5, EGR1, KLF1, MAFF, ZNF263, ZNF358, ZNF3, POU5F1B, KMT2B, ZNF695, GTF3A, CREBZF, THAP3, POU5F1, ZNF281, CHAMP1, ZBTB11, ZNF544, ZNF32, TMF1, JRK, YY1, ZNF730, ZNF845, PATZ1, CHCHD3, MBD4, HMGN3, PRMT3, THAP9, MYBL1, CENPX, ZNF696, THAP8, PCGF2, ZBTB39, DRAP1, GTF2I, ZNF107, ZNF768, GATAD2A, ZNF598, YY2, TP53, TFAP2C, ZNF146, MESP1, NFE2L3, ZNF77, ZBTB33, ZNF215, FOSL1, JUN, ZNF142, ZNF511, MLX, TFAP2A, KDM2B, E2F8, ZNF318, NFYA, ZNF428, NFXL1, CEBPZ, DMTF1, ZNF384, TCF20, PA2G4, ZNF670, ZNF530, SOX2, TCF3, ZNF408, ZNF681, ZNF207, ZKSCAN4, STAT3, HESX1, CDC5L, TIGD5, GTF2B, ZUP1, DR1, PREB, NR2F6, MBD3, E2F2, SREBF1, ZNF57, TTF1, TFCP2, ZNF830, ZNF367, SNAPC4, NANOG, SP1, ZNF256, ZNF706, PLAGL2, TEAD2, MTERF3, FOS, ZNF143, ZNF280C, ZNF48, SOX21, REPIN1, ARID3B, KDM5B, FOXD1, HMGA2, ZBTB35, FBXL19, ZNF771, CREB1, ZNF718, ZNF22, GATA2, ZBTB2, ZNF324B, TBP, THAP1, SMAD1, MYCN, ZNF678, ELK1, ZNF180, ZNF878, PCGF6, CREB3, ZFP69, NFE2L2, E2F7, BMAL2, ZNF692, ZNF205, HIF1A, RUNX1, ATF1, SOX15, SRF, CTCF, LIN54, KLF16, E2F1, AHRR, TEAD4, MAZ, THAP4, NFYB, ZBTB9, ZNF92, E2F4, ZNF100, ZNF714, ZNF852, ZZZ3, MYB, CENPA, TOPORS, ZNF184, UBP1, ZBTB5, ZNF93, TFDP1, TGIF2, ZNF124, CEBPG, ZNF777, ZNF485, ZNF45, RBPJ, ZNF496, ZNF837
Column: NIHMS1941900-supplement-4.xlsx-APlo_CHEA-TF

Genes (247): HOXB7, TCF7L2, FOXQ1, NFATC1, PAX9, ZNF703, STAT6, ZBED1, FOXS1, JUND, ZNF750, KLF2, TFCP2L1, RBCK1, MSC, HNF4A, GLIS3, SNAI1, CREB3L1, CREB3L3, KLF9, SPI1, MBNL2, PGR, IRF7, PPARD, ZHX2, ZNF524, PPARG, ELF1, ELF3, ETV7, EPAS1, GRHL2, KLF10, TFAP2C, HHEX, ELF5, KLF7, MLX, BCL6B, RREB1, ATF3, ZNF823, AR, TCF21, ZFP28, SOX6, KLF5, STAT2, PAX8, CDX1, SOX18, ASCL2, ELK3, NFKB1, ERG, NR4A1, NR1D1, NFE2, RARA, BACH1, MAF, SREBF1, HES2, PITX1, EGR1, SIM2, NFIC, ZHX3, SP110, STAT5A, XBP1, ZXDB, RELA, NFIL3, ZBTB10, GTF2IRD1, VDR, ZNF181, STAT1, TWIST1, CEBPA, HNF4G, BNC1, HBP1, NR1D2, MESP1, KLF4, FOXA2, SNAPC2, ZNF267, BARX2, HNF1B, IRX4, FOXD1, TSC22D1, TP63, PRRX2, FOXA1, CEBPD, BATF2, ZBTB22, BMAL1, ZNF385A, TFE3, ZKSCAN1, FOSL2, IRF2, ISX, ZBED2, ETS2, TFAP2A, RXRA, ZSCAN31, FOXA3, HOXA9, PBX4, CREBL2, TSHZ1, IRF6, HSF4, ZNF217, ETV3, NR3C1, ASCL3, CEBPB, ETS1, BATF, ISL1, HOXB5, CREB3L4, MITF, RUNX2, FOSL1, SOX7, NR2F6, NFE2L2, ESRRG, ZBTB7C, IRF1, AHR, FOXL1, CASZ1, TRAFD1, MAFB, GATA1, ELF4, GRHL3, GFI1B, BHLHE40, AEBP1, CREB3, ZNF792, NR2F2, NFKB2, NR0B1, BCL6, SOX9, ZHX1, GLMP, MECOM, CDX2, OVOL1, TFEC, EGR2, MEOX1, NR3C2, GRHL1, ZBTB7B, LYL1, IRX5, CC2D1A, FOXC2, SPDEF, NPAS2, RARG, HIF1A, MYRFL, ATOH8, BMAL2, NR1H2, HOXB6, PRDM1, TAL1, MSANTD4, ZEB1, IRF5, SMAD3, KLF3, IRX3, MYB, REL, OSR2, JUN, KLF8, ATF2, ZFHX3, FOS, EHF, FOXE1, SLC2A4RG, ZFP2, ZNF25, ZNF561, TBX3, DLX3, ETV6, TRPS1, HLX, NR1H3, GATA5, ZNF436, GATA6, GATA2, SP100, FOXN1, FLI1, ESRRA, RELB, STAT3, JAZF1, ZBTB7A, REST, RBPJ, GATA3, ESR1, SP140L, MAX, RUNX1, HMGN3, FOXP2, IRF9, SOX13, FOXF1, MXI1, SMAD9, ZNF799, BATF3, SOX17, SNAI2, CCDC17, NANOG, JDP2, MAFK, SP6, PLSCR1
Column: NIHMS1941900-supplement-4.xlsx-HShi_CHEA-TF

Genes (247): LHX9, TCF7L1, HOXB4, ZFP41, ZIC2, ZSCAN10, ZNF703, HES6, ZNF469, CHAMP1, RBPJL, HOXD4, SOX2, ELF1, MYOD1, GATA2, TLX2, ZFP69B, SALL1, ZNF93, FOSL1, ZNF706, ELK1, E2F7, ZNF680, E2F8, ZFP57, TP53, ETV5, ZBED4, SOX10, ZNF579, ZNF771, NR2F2, YY2, MYCN, NPAS1, ZNF326, GLI1, THAP8, SREBF1, AHRR, KLF9, ZBED6, SOX17, ZNF837, NFYB, TGIF2, MEOX2, ZNF92, THYN1, HOXA9, SOX8, ZIC5, RFX8, BMAL2, ATF4, XBP1, HES1, HOXB9, E2F6, ZNF749, ZNF219, SOX18, JUN, ZNF256, HES5, MYB, SOX12, ZNF90, DPF1, HAND2, TFDP1, E2F4, ZNF138, ZNF215, ZNF107, FOXD1, ZBED11, HEY2, OLIG1, NFATC4, POU3F2, AHR, MBD4, ZNF503, MTERF1, PBX1, MAFF, EBF1, FLI1, CXXC4, ZNF878, CENPB, ZNF100, ZNF74, ZNF195, FOXF1, HMGA1, ZNF32, ZNF280C, SOX11, ZBTB12, ZSCAN18, MTF2, SALL4, ZNF280A, ZNF691, ZNF423, POU4F1, PGR, WT1, BPTF, MESP1, TSC22D1, THAP4, ZNF888, MYC, RUNX1, CENPA, E2F3, TGIF1, GATA4, HES4, PRMT3, ZNF280B, GBX2, KLF16, IRF3, E2F1, GTF3A, LIN54, HIF1A, TCF15, ZNF367, KLF1, DACH1, MEIS2, ZNF581, RFX5, NANOG, ZNF263, SALL2, RBPJ, ELF5, DRAP1, BHLHE23, PHOX2A, FOXP2, POU5F1B, HOXA11, ZBTB9, TCF7L2, NME2, ERG, MEIS1, MBD3, DNMT1, THAP7, FOXH1, E2F2, MYBL2, ZNF681, SNAPC5, ZNF695, SOX9, HMGN3, ZNF670, HOXB7, HEY1, ZIK1, POGK, YY1, PA2G4, SOX1, MEIS3, LHX2, ZNF883, PRRX2, HAND1, E2F5, ZNF35, ESR1, ZNF207, ZNF714, AEBP1, ATOH8, ZNF281, OSR2, SAFB, ZEB1, PBX3, TEAD4, KDM2B, MYBL1, FOXC1, FOXM1, SIX5, ZNF730, GLI3, EGR1, MNX1, PIN1, ZNF217, HOXA5, TMF1, ZNF589, SOX4, SALL3, ZNF718, ZNF511, HOXA2, SREBF2, MSX1, MAZ, GATA1, NEUROG2, ZNF358, CREB3L1, TP73, ETV4, CBX2, POU5F1, BHLHA15, CTCF, SIX2, PCGF2, ZNF428, TEAD2, NR2F6, PAX5, NFIA, ZNF275, ZNF625, NFIB, SP5, ZNF33B, ARID3B, TCF3, ZNF296, FOXA2, HMGA2, PPARG, NR2F1, ZFP90, SOX3, DEAF1
Column: NIHMS1941900-supplement-4.xlsx-HSlo_CHEA-TF

Genes (194): RARA, SREBF1, SLC22A4, TBX3, EPAS1, FOXC1, PPP1R10, ARID3A, SSH3, ID2, SOX4, ID3, ZNF274, NR4A2, NR1D1, DNAJC1, MBNL2, MET, MITF, REPIN1, ZNF503, ANKZF1, NFE2L2, XBP1, ELK3, NR4A3, RFX2, KLF4, VDR, ATF3, HIF1A, TBX2, MAFK, FOSL1, CREB3L1, KLF5, DEPDC7, H1-2, SMAD6, SOX9, KLF6, CEBPB, HMG20B, AKAP8L, NR2F6, LARP6, ZNF436, ZNF467, TEAD3, HLX, PPARG, PLAGL1, JUNB, MEF2C, H1-0, DDIT3, ZNF672, ZFP36L1, SIX5, RELA, CREB3, ZBED1, FOXS1, HEY1, ZNF331, MAFG, ZBTB7B, HES1, KLF10, SMAD1, DSP, JDP2, CEBPA, NCOA3, BACH1, SKIL, ERF, FOXJ1, TSC22D2, AHR, TCF21, SMAD7, GLIS2, SRF, FOS, BMP2, EGR3, IRF1, THAP2, ZNF395, ETV5, FOSL2, EGR2, MNT, HOXA5, ETS2, ID1, LENG9, KLF15, KLF2, PAWR, NFE2L1, GATA2, ATF4, CREM, HBP1, FOSB, ZSCAN18, MSX1, NFATC4, ZBTB4, E2F6, KLF3, CSDC2, BMAL1, KLF7, H1-6, RUNX1, ZNF703, ZNF263, ZFP36L2, ATOH8, ZBTB43, KLF9, CREB5, NFKB2, TGIF1, GATA3, SIX1, SNAI1, GATA6, ZNF394, ELF3, MYC, HOXB2, MXI1, TIPARP, ZNF165, DBP, ZC3H10, MAFF, IRX3, JUN, FOXQ1, ETS1, HOXB6, ZBTB16, KLF13, KLF11, HIC1, FOXO4, BCL6, FOXF1, ETV3, MXD1, NR2F2, GRHL1, CD36, ZBTB3, MXD4, IRF6, SNAI2, CREB3L2, PPP1R13L, NFKB1, NFIL3, JUND, TSC22D3, NR1D2, NFIC, HES4, FOXC2, TSC22D1, BCL6B, NR3C1, SOX13, ATF5, NR4A1, SOX7, MAF, TEF, ZFP36, MAFB, ARID5B, ZBTB2, CEBPG, EGR1, NFIX, ID4, PRRX2, RAPGEF3, MSC, HOPX, FOXO1
Column: NIHMS1941900-supplement-4.xlsx-BAhi_Enrichr-Term

Genes (246): MYC, SATB1, FOXF1, STAT3, CSRNP1, EGR3, IRF6, TBX18, SOX4, FOXA1, NFIC, SNAI2, GLI1, EGR1, TBX2, MITF, BMAL1, JAZF1, ZNF503, KLF7, TCF4, PPARG, SMAD9, NR4A2, PLSCR1, SIX5, CEBPB, HNF1B, TCF7L1, RARA, FOXN3, ZNF469, NFKB2, ZNF362, MAFF, RORA, FOSL2, PRRX2, BHLHE40, SETBP1, ZBTB10, KLF10, EPAS1, FOXC1, CREM, TEAD4, MEOX1, TBX15, FOXL1, VEZF1, GATA3, ATF3, KLF11, MEF2C, KLF4, ARID5B, RUNX1, BATF3, ZEB1, ESR1, FOXO3, MXI1, SOX15, FLI1, EHF, CXXC4, SP6, GLIS2, MAFK, PPARD, PGR, TSHZ3, MAF, GATA4, ZNF792, HLF, SOX18, TCF21, KLF3, NR1D1, IRF1, GRHL3, FOS, HIF3A, ZHX3, KLF6, GRHL2, ETV6, MSC, ZNF697, MEF2A, RFX8, TRPS1, ZNF331, MAFG, FOXP2, EBF2, MEIS2, MEIS1, JUN, MAFB, RELA, NFKB1, MKX, RUNX2, GLIS3, MEF2D, RARG, GLIS1, MYOG, BACH1, TGIF1, NFATC4, DLX3, TCF12, FOXC2, ETV3, CREB3L1, KLF2, FOSB, AEBP1, FOXF2, HOXD8, CREB3L2, RARB, PAX8, ZBTB4, TWIST1, ELK3, ZNF784, BNC1, IRX1, AHR, ATOH8, STAT5A, ELF1, ZNF704, RBPJ, SNAI1, MAFA, KLF5, TBX3, TEF, HIF1A, NFE2L2, BCL6, TFE3, TFAP2C, NFIL3, TP63, ZBTB47, SMAD3, HES4, HNF4A, CEBPA, SOX13, PBX1, ZSCAN31, PBX3, ELF3, BCL6B, ZNF34, PRDM1, NFIA, CASZ1, JUNB, TWIST2, FOXO1, CEBPD, FOSL1, NR1H3, DDIT3, GATA6, OVOL1, MYOD1, HSF2, ERG, ATF7, SOX9, JDP2, NR2F1, FOXJ2, GLI3, NR1H2, ZHX2, ZNF217, OSR2, JUND, NFATC1, PRRX1, NR3C1, PBX4, ZBTB16, HEYL, HAND2, LHX6, FOXQ1, HIVEP3, HOXB3, TFAP2A, ZNF750, MEOX2, RXRA, NFIB, FOXD1, FOXS1, NR4A3, PRDM8, NR2F2, ZSCAN18, SOX10, OSR1, KLF9, SOX7, ZNF436, GATA2, EBF1, TEAD3, TSHZ1, ZNF267, EGR2, ZNF25, SIX1, VDR, HOXA4, HOXA3, BNC2, TCF7L2, TFCP2L1, ARID5A, ETS1, STAT6, IRX3, SCX, HIC1, SOX6, ZKSCAN1, THRA, TEAD1, SRF, ETS2, SOX17, HEY2, HOXB2, NR4A1, RELB
Column: NIHMS1941900-supplement-4.xlsx-BAhi_CHEA-TF

Genes (246): THAP3, E2F6, FOSL1, TP53, ZIC5, NCOA3, HMG20B, ZBTB33, PAX6, GATA1, THYN1, STAT3, ZNF730, THAP11, DNMT1, HESX1, KLF1, KDM2B, SREBF2, ZNF207, THAP1, MAZ, TCF4, CENPA, PLAGL1, ETV5, ZNF324B, OTX1, CDX4, DMTF1, BCL11A, THAP10, ZNF850, CREB3, PA2G4, E2F5, MTF2, E2F1, POU3F1, TMF1, RAG1, NANOG, ZIK1, GLMP, TP63, MYB, TFCP2, MXD3, ZNF469, MEIS2, GATA2, NME2, ZNF587B, ZNF706, PBX3, YBX1, RFX8, TET1, ZNF121, MESP1, PREB, DZIP1, NPAS1, CREB3L1, SALL4, ESRRG, REXO4, ZNF530, ZSCAN18, NFE2L3, TWIST1, CREB1, LIN54, ST18, E2F2, POU5F1, ZFP69B, GLIS1, FOXM1, GLI3, ZNF202, CEBPG, ZNF536, CREB3L4, SOX10, ZNF239, TCF7L2, YY2, HMGA1, ZNF544, DLX4, HOXA1, ZNF296, AHRR, ZBED3, NR2F1, ZNF280A, ZNF771, ZNF32, ZNF576, TBX3, ZFP69, SREBF1, ZNF750, E2F3, DLX2, ZNF691, PCGF6, ZNF485, SPDEF, BRF2, ZNF668, SALL2, PIN1, TIGD5, ZNF888, HOXA9, MLX, ATF1, BHLHE23, ALX1, POU5F1B, MYCN, ZNF837, ZNF281, E2F7, NFYB, ZNF35, ZBTB9, TBX5, ZBTB45, ZNF93, TP73, HEY1, IRX1, TCF15, MYBL2, ZNF300, MSX1, TCFL5, SP5, MBD3, HMGN3, PRMT3, ZBED4, E2F4, SNAI2, MTERF1, ZNF714, TBP, TEAD2, DACH1, ZNF138, HMGA2, NFATC4, TFAP2A, ZNF749, XBP1, BNC1, ZNF830, TCF3, HOXB4, FOXP2, TEAD4, ALX4, ETV4, ZNF581, ZNF696, ZNF695, FOXA2, FOXF2, ZFHX4, SALL1, ZBTB12, IRX2, NR2F2, CTCF, FOXA1, CENPX, E2F8, ZNF184, HOXA5, GRHL2, ZNF408, ZKSCAN4, NFIB, DRAP1, ZIC3, ZNF598, GATA3, ZNF511, GATA4, ZNF232, SOX21, RUNX1, HES6, MTERF3, THAP7, BMAL2, TFDP1, TBXT, ZNF367, NR2F6, ZNF670, NFIA, ZNF146, CHCHD3, ZBED11, SOX11, ZNF90, SMYD3, ELK1, HIF1A, TFAP2C, THAP4, ZNF92, HES1, ZNF883, ZNF428, SOX4, MYC, ZUP1, ZNF215, RBPJ, SNAPC5, ZNF124, ZNF100, ZNF280C, ZNF878, SOX9, CEBPZ, SOX2, PPARG, PCGF2, TCF21, GTF3A, TGIF2, ZNF415, ZIC2, ZNF22, HOXC11, CHAMP1, JUN, ZNF521, FOXD1, ZNF787
Column: NIHMS1941900-supplement-4.xlsx-BAlo_CHEA-TF

Genes (191): ELK3, NFIX, OLIG1, DEPDC7, MBNL2, FOXC1, KLF15, SMAD9, DSP, ZNF503, ZFP36L1, RFX2, ZNF385A, VDR, MET, OSR2, ZNF436, DACH1, ID1, RXRG, EPAS1, EGR3, IRF6, CD36, SLC22A4, MAF, KLF9, AHR, ZFP36L2, TCF23, TIPARP, JDP2, EGR1, PLAGL1, FOXO1, KLF10, RGS11, FOSB, MXD4, ZNF25, BACH2, SOX8, GPR155, HLX, KLF7, ATF5, ID4, CEBPA, SOX13, MEIS2, HHEX, GLIS3, LARP6, ELF4, NFE2L2, PAWR, FOXS1, NPAS2, MEF2C, NR2F2, TFAP2C, EGR2, MEOX1, WT1, SMAD6, TSC22D1, SEBOX, GRHL1, ZNF467, KLF2, GATA3, CREB3L1, DZIP1L, IRX3, KLF1, ELF3, ZSCAN18, ZEB2, FBN1, PRRX1, CSDC2, ZBTB20, MXI1, HEY2, PKHD1L1, ATOH8, GATA2, RAPGEF3, SORBS2, BMAL1, NR1D2, KLF11, SOX9, FOXO4, MXD1, PPARG, PRRX2, MAFB, HES1, ETS1, PBX1, TBX19, PCSK6, PPARA, NFE2L1, MAFK, RORC, NR1H4, NFIB, FOSL2, JUN, MGMT, ETV5, ID3, TBX15, NFIL3, LENG9, ETV1, CREB3L2, MEIS1, SIX1, ETS2, H1-2, MLXIPL, DBP, NR2F1, ID2, HLF, KLF4, HOXA4, MEOX2, ELF5, MKX, PRDM8, KLF6, FOXI1, SREBF1, KLF5, NR1D1, HBP1, ZNF703, ZBED3, NR4A3, NR1H3, ESR1, KLF3, SNAI1, ATF3, SMAD7, MEF2A, ZNF521, TEF, CREB5, GLI1, HEY1, ZNF331, MSC, FOS, FOXQ1, ZNF750, RORA, PLXND1, RUNX1, ZBTB4, JUNB, TSC22D3, H1-0, BACH1, HOPX, BMP2, MSX1, JUND, TCF4, LGR4, MAFF, ZBTB16, MITF, CEBPB, NR4A1, IRX5, AR, ARID5B, GATA6, BCL6, EHF, ZFP36, NFIA, HOXB7, HIF3A, NR4A2, HOXA5
Column: NIHMS1941900-supplement-5.xlsx-AP_Duct_Enrichr-Term

Genes (248): ZNF695, ZNF184, HIC1, FOSL1, GRHL3, FOXN1, TBX2, ZNF436, ZFP69B, ARNT2, KLF7, TFAP2C, NFIA, SOX21, HEY2, MYC, MBD4, TFCP2L1, MKX, PPARG, ZNF462, ZNF714, SOX13, ZBED4, HOXA1, KLF3, PCGF6, ZNF93, EPAS1, TEAD1, E2F2, ZNF121, ETV4, NFE2L3, SOX15, DLX3, ZNF100, PRRX1, POU5F1, FOXQ1, ZNF503, ZNF219, FOSL2, ZBTB5, POGK, ZNF878, HMGA1, FOXS1, HIF1A, RUNX2, FOXC2, TFAP2A, ZNF888, TGIF2, TEAD4, MYBL2, TCF21, TBX3, ZNF35, KDM2B, GLI1, NR2F1, NFIX, RXRA, MYB, PITX1, PBX1, MEOX1, ARID3B, YY2, ZBTB9, GLIS2, ZNF608, MEF2A, TGIF1, HOXC6, TP63, SNAI2, ZFHX4, AHR, E2F1, ZNF680, SOX17, SALL4, SMAD9, EBF1, GATA6, TCF4, JUN, ZBED3, BNC2, TP73, GATA3, SREBF2, ZNF358, CTCF, GLI2, SOX9, TWIST1, PLAGL2, REST, HOXA2, ZNF730, ZNF280C, TEAD3, ATOH8, RFX5, GLIS1, CUX1, SOX11, AEBP1, EHF, MYBL1, STAT1, SOX2, HEY1, GRHL2, SP6, CENPA, KDM5B, TCF20, TRPS1, ZBTB12, SOX10, TCF7L1, E2F7, ATF3, TERF1, ATF1, FOXM1, NR3C1, ADNP2, ZEB1, ZNF618, PPARD, ZNF443, AHRR, NFIB, ZNF280B, BCL11A, ZNF697, E2F4, HEYL, ZNF239, SALL1, ERG, ZNF22, LIN54, TFDP1, ZNF281, FOS, DNMT1, ZNF469, GLI3, GLIS3, BNC1, ZNF138, NFATC4, KLF9, CEBPD, E2F8, NFYB, TRERF1, SIX5, IRX1, BHLHE40, FLI1, TCF12, NRF1, IRX4, TET1, SRF, SOX18, TCF7L2, PCGF2, EBF2, NACC2, MAFK, BCL6B, FOXD1, NFE2L2, TP53, ZFHX3, DACH1, PA2G4, LCORL, ZNF92, NR2F2, E2F3, FOXF1, IRF6, CHAMP1, VEZF1, TBX18, ZNF107, NCOA3, ZHX3, TBP, ZNF215, STAT3, SETBP1, HMGA2, OSR1, BMAL2, SMAD3, MEIS2, ESR1, KLF5, SNAI1, NFXL1, FOXL1, SOX12, ZNF367, IKZF2, THAP10, CEBPB, SOX8, ZNF488, RARB, TCF3, KLF4, ZNF823, ZNF750, PRRX2, ELK3, SOX4, TET3, TSHZ3, MXD3, MYCN, RARG, HESX1, ZNF362, MTF2, CBX2, TEAD2, ZNF853, ZNF286A, NFIC, NPAS2, PBX3, YY1, ETS1, TWIST2, RFX8, FOXC1, MITF, ZNF217
Column: NIHMS1941900-supplement-5.xlsx-AP_TEB_CHEA-TF

Genes (247): CEBPB, RARB, ZNF469, IRF1, NFE2, ZBTB7C, KLF6, OSR2, KLF5, NR4A3, PRDM8, NFIL3, ISX, BARX2, FOXA2, ATOH8, ASCL3, GTF2B, SIX5, ZNF331, MSX1, ZBED6, SOX2, HIC1, TFCP2L1, TWIST1, SOX13, RELB, GLIS2, STAT3, MTF1, ELK3, NFE2L2, POU2F2, NR1D1, FOXF1, TCF7L2, NFATC4, TCF4, TBPL2, CREB3L3, MAFB, MAF, NR2F2, NR4A1, RUNX2, HAND2, KLF10, NR3C2, FOXL1, NFKB2, MEF2A, BACH1, PAX6, MSC, AR, SNAI1, SOX7, TBX3, GRHL2, FOSL1, OSR1, CREB3L2, CDX1, TEAD2, PGR, PROX1, HNF4A, NR1H4, BCL11B, TP63, HAND1, HOXA3, AHR, CREM, TBX18, MXI1, TAL1, ETS1, VDR, ZEB1, TWIST2, SOX17, SOX8, FOXA1, GLIS3, EGR3, FOSB, SMAD3, ZBTB16, BCL6, RFX6, CEBPD, NFKB1, ELF5, GLI2, ATF3, GRHL1, KLF12, SOX18, SNAI2, EBF3, IRF2, FOSL2, CDX2, HOXA9, ETS2, EBF1, NR3C1, MITF, HEY2, GRHL3, KLF2, HIF1A, BNC2, IRF6, FOXI1, DACH1, IRX2, HES1, SETBP1, FOS, HES2, DLX3, MAFF, TFAP2A, PBX3, TRPS1, JUNB, KLF4, ETV3, SATB2, PRDM6, RORB, TFEC, RORA, HEYL, TCF7L1, NR1I2, ELF1, ATF5, ISL1, BHLHE40, HNF4G, ETV7, FOXP1, PLSCR1, TEAD3, MECOM, FOXO1, FOXP2, PPARG, MEOX2, IKZF2, STAT5A, PRRX1, NR4A2, MSX2, SOX10, FOXN1, GATA2, MXD1, KLF15, TET2, MYRFL, EPAS1, JDP2, TRAFD1, MYB, STAT1, PBX1, DDIT3, JAZF1, TSHZ2, SALL1, CSRNP1, ARID3C, SP5, HOXB5, FOXA3, IRF4, AEBP1, TSHZ3, ERG, TFAP2C, CEBPA, PAX9, NPAS4, MEOX1, NR1H3, ARID5A, MEIS2, HEY1, FOXQ1, TSC22D1, ZNF267, GATA4, EGR1, FOXS1, DMRT2, ZNF860, KLF3, ZNF750, FOXD1, PRRX2, HNF1B, MAX, CREB5, ELF3, NFIB, ZEB2, RARG, SOX9, HHEX, FOXC2, CREB3L1, GATA3, LTF, KLF9, ESR1, MLXIPL, HIF3A, JUND, REL, IRX3, HLX, NFIC, PAX8, TBX2, MEIS1, HMGA2, EGR2, TCF21, JUN, HLF, GATA6, MEF2C, HOXA4, HOXB7, NPAS2, FOXF2, BATF3, ZNF385A, EHF, ETV3L, MKX, FOXC1
Column: NIHMS1941900-supplement-5.xlsx-AP_Duct_CHEA-TF

Genes (152): NCOA3, PLEK2, DEPDC7, HOXB2, RAPGEF3, NR2F6, ZFP36L2, H1-2, MXI1, JDP2, GATA2, H1-0, MYC, KLF4, PITX1, EGR2, MSX1, MAFK, DNAJC1, NFE2L2, NR4A2, ZFP57, ZNF165, CREB3, CEBPA, MET, CBFB, NFE2L3, ZNF697, FBN1, IRX3, SMAD1, PAWR, IRF6, JUN, TEAD2, ZFP36L1, STAT6, FOXC1, DSP, ID2, INF2, JUND, TSC22D1, KLF10, EGR1, TSC22D4, H1-10, MST1R, EHF, HOXB7, CEBPB, RARG, ZNF385A, SOX4, SNAI2, BMAL1, ARID5B, ELK3, ZNF580, SMAD7, ZNF428, SSH3, CARHSP1, KLF6, NFKB2, HEY1, ZNF467, FOXQ1, ID1, FOXA1, ZFP36, PRRX2, PLXNB2, SKIL, JUNB, CREB3L1, ATF5, ID3, MBD2, ETS2, HES4, HMGA2, STAT1, KLF11, KLF5, ZBED1, NFIL3, ZNF503, ZNF217, TCEAL8, SLC2A4RG, PLEKHA4, AHR, LARP6, GRHL3, PPP1R13L, FOS, SOX9, TEAD4, STAT3, TFE3, BCL6, TFCP2L1, SOX7, RUNX2, HIF1A, KLF2, GRHL2, ETS1, BMP2, ETV4, ATF3, FOSB, FOXJ1, KLF7, ELF3, MBNL2, VDR, TGIF1, TFAP2C, MAFF, ELF4, HES2, CREM, EPAS1, PLXND1, TIPARP, ZNF275, SMAD6, ETV5, HLX, HOPX, KLF9, HES1, NR2F2, SLC22A4, MGMT, SOX15, FOSL1, HMGA1, FOSL2, ZMAT3, NFE2L1, TEAD3, HES6, MAFB, DDIT3, TFAP2A, XBP1, PRDM1, SNAI1
Column: NIHMS1941900-supplement-5.xlsx-HS_TEB_Enrichr-Term

Genes (249): MEIS2, NFATC4, GATA3, SNAI2, CEBPB, TRAFD1, ZNF878, ZNF792, FOSL1, SOX7, BMAL2, TBX3, CSRNP1, PBX1, RUNX2, ERG, MAX, RARG, BACH1, EGR2, PRDM1, MAFK, BHLHE40, ETV4, ZNF217, HIC1, HOXB3, NR4A3, TEAD4, SP100, GLI3, IRF8, MYB, ELF1, DACH1, ZNF462, FOXF2, KLF12, KLF4, KLF3, ZNF697, IRX4, IRF7, HOXB2, CEBPD, TCF7L2, OSR1, SPI1, CEBPA, SMAD3, PAX9, KLF7, FLI1, FOSB, HIF1A, ETS1, BCL11B, NR1D1, GATA2, PBX3, NFE2, STAT3, JUN, GRHL1, MEF2B, PRRX2, FOSL2, IRF4, MYBL2, HOXB7, HEYL, SP6, ZNF395, BNC1, FOS, MEOX1, NFATC2, BCL11A, FOXC1, TGIF2, ATOH8, FOXA2, AHR, AHRR, TFAP2C, FOXC2, PITX1, NPAS2, EGR1, SP140L, HHEX, MAFB, DNMT1, SOX17, HOXB6, JDP2, RUNX1, BCL6B, HMGA2, NR2F1, IRX5, MSC, BATF2, MKX, BARX2, MXI1, PAX5, TCF21, ASCL2, ZNF367, ZNF467, VDR, EBF1, ZNF750, BATF, ELK3, NFKB1, BCL6, TFDP1, RORA, PPARG, LHX6, POU2F2, NFKB2, NFIL3, PLSCR1, MXD1, TP63, SP110, ETV7, GRHL3, KDM2B, IKZF1, BHLHE41, BACH2, ZEB2, TWIST2, TRERF1, ZNF608, LEF1, KLF2, SOX9, OVOL1, NFE2L2, ELF3, ATF3, TWIST1, TCF4, KLF9, RUNX3, E2F8, CREB3L2, ETV3L, ZNF469, TP73, E2F2, EPAS1, RXRA, FOXS1, E2F7, ZFHX3, IRF6, STAT2, EGR3, ZHX2, IRF1, ZNF503, GATA6, MAFF, MYC, PPARD, GLI1, EHF, SOX15, GLIS2, ARID5A, FOXP1, MYBL1, TEAD1, FOXM1, ZBTB7C, CEBPE, RARB, PRRX1, SNAI3, ZNF93, ZEB1, AEBP1, FOXL1, TEAD3, ZHX3, TSHZ3, AKNA, EBF2, TCF7, SOX18, NR1H3, ELF4, MYCN, IRX3, PRDM8, NFATC1, TFAP2A, IKZF2, IRF2, PA2G4, FOXQ1, HOXB5, FOXN1, HLX, MXD3, CENPA, NFIB, BATF3, RFX8, NCOA3, DLX3, KLF6, FOXF1, ETV3, TFE3, RELB, RARA, FOXD2, HIVEP3, NR3C1, ZNF385A, ZNF695, GLIS1, CREB3L1, E2F1, SOX13, STAT1, HOXA3, NR4A1, JUNB, ETS2, FOXD1, SNAI1, TBX18, STAT5A, HOXA1, MYOD1, IRF9, KLF5, NR2F2, GRHL2, FOXA1, ZNF436
Column: NIHMS1941900-supplement-5.xlsx-HS_TEB_CHEA-TF

Genes (246): ZMAT4, SIX5, HEY1, SALL1, NR2F2, ZNF853, IRX3, GLIS2, IRX1, TFAP2B, MKX, HOXB5, TWIST2, FOXC1, ZNF334, ZNF423, SOX6, CDX2, TSHZ3, OSR2, DPF1, HEY2, ZEB1, KLF5, ZNF469, DBP, CXXC4, BACH1, IRX2, POU3F1, FOXC2, MLXIPL, FOXF2, BHLHE41, MAF, ZNF540, ZNF362, NFATC4, SALL2, HAND2, PAX6, CEBPA, BARX2, EGR1, PDX1, DLX1, ESR1, MEIS3, HOXD8, PAX8, GRHL2, CREB3L1, FOXJ1, PRRX1, HIC1, HOXB3, EPAS1, MYRFL, AEBP1, TBX3, ONECUT1, HOXD4, CREB3L2, LHX6, ATOH1, SOX3, FEV, SIX2, GATA6, HOXB2, PGR, AR, HES1, ATF3, SOX8, SP8, ETV5, PROX1, OLIG2, VDR, FOXF1, MSX1, IRX5, FOXD1, GRHL1, SMAD9, SOX9, MAFB, TBX18, SOX15, ARNT2, NEUROD1, NR1D1, REST, ZNF365, SNAI2, PEG3, TFAP2C, DMRTA2, FOXE1, SATB1, PBX1, SOX1, ZNF25, TBX15, DMRT2, PRDM16, ATF5, SIM2, FOXQ1, TBX10, ELF3, ZNF436, TEAD3, FOXO1, TRPS1, ZSCAN18, HOXD10, SP7, GLIS3, SGSM2, NR3C2, LHX2, ISX, HBP1, HES4, SETBP1, ALX4, HOXD3, ISL1, HEYL, ZBTB7C, TSC22D1, KLF4, GLI3, GBX2, TFCP2L1, NPAS1, SNAI1, HNF4A, TAL2, CSRNP3, ATOH8, HNF4G, MYOD1, BNC2, ZNF618, MEF2C, FOSB, FOXI1, RARB, KLF12, GLI2, EGR4, ELF1, ONECUT2, TCF7L2, ARID3C, FOXA1, FEZF1, OLIG1, FOXA3, HLF, ZSCAN1, RFX6, STAT2, NPAS4, SOX11, DLX3, DZIP1, EHF, PCGF2, ATOH7, NFE2L2, ZNF750, GATA4, PPARG, MXI1, PBX3, TCF7L1, OSR1, NR1H4, MEOX2, KLF11, MEIS2, DLX2, ZNF503, HES5, NPAS3, EBF2, THRA, TCF23, NR4A1, ZNF521, ELF5, NR1I2, ZNF214, PRRX2, TCF21, GATA5, HOXB7, FOXL1, HES6, ASCL3, FOXP2, TWIST1, HOXA2, JUNB, FOS, DLX5, CDX1, TCF12, JUN, XBP1, SOX21, KCNIP3, FOXS1, KLF9, SHOX2, SP9, FOXA2, ZNF428, CREB3L3, CCDC17, IRF6, HOXA11, GATA3, TBX5, ZNF69, TP63, ETS1, ARX, HAND1, POU3F4, INSM1, SOX2, HOXB6, NR1H3, POU3F2, ZHX3, LHX1, MECOM, FOXG1, DACH1, EBF1, CREB3L4
Column: NIHMS1941900-supplement-5.xlsx-HS_Duct_CHEA-TF

Genes (144): ATF3, TCF21, ETS1, NFIX, SMAD6, NR2F1, NR1D2, KLF2, ZBTB47, ID3, GLIS2, JDP2, MXI1, TBX3, ZEB1, FOXS1, ELF3, ZSCAN18, DZIP1L, HES1, ZEB2, RUNX1, BNC1, FOS, TSC22D1, HIF3A, SOX18, HOXB6, TBX2, FOXQ1, HOXB5, RFX2, TEF, SORBS2, HOPX, ID1, TEAD2, ZFP36L1, LARP6, MSC, INF2, MEIS2, MEOX2, DSP, CSDC2, BCL6, DBP, CREB3L1, PPP1R13L, RAPGEF3, GATA6, GATA2, FOXC1, ZNF750, FOXO1, TSC22D3, ZNF25, SOX9, ZNF436, OSR2, PAWR, ZNF703, KLF4, ZFP36L2, ZFP36, NR4A1, SNAI2, ZNF503, PCSK6, ATOH8, MEF2C, BCL6B, SNAI1, PLAGL1, JUN, PLXND1, BMAL1, TEAD3, ETS2, GRHL1, TP63, FOSL2, KLF15, SOX7, MXD4, ID4, KLF7, PRRX1, CACNA1C, HOXB2, MBNL2, SOX17, IRX3, EPAS1, HEYL, FBN1, TFCP2L1, NR2F2, EGR2, RARG, KLF5, ZBTB4, HEY1, NR1D1, TWIST1, MSX1, SSH3, NFE2L2, SREBF1, BMP2, HIC1, SIX5, ID2, KLF6, SIX1, ZNF467, HOXC6, FOXF1, TCF7L1, TSHZ3, ARID5B, KLF10, KLF9, FOSB, PRRX2, EGR1, MAFB, HEY2, CD36, SOX13, FOXJ1, ATF5, LEF1, ELK3, IRF6, NFATC4, ETV5, HOXA5, VDR, AHR, MAF, ELF5, CREB3L2, ZBTB16
Column: NIHMS1941900-supplement-5.xlsx-BA_Duct_Enrichr-Term

Genes (248): TP53, ZNF408, TP73, MAZ, MYCN, MYC, FOSL1, NFE2L2, PRMT3, ZNF415, SOX3, HMX2, ZNF184, DPF1, FOXP2, ZNF587B, FOXL2, POU3F1, GRHL2, PCGF2, PA2G4, THAP8, ZNF749, ZNF469, ZIC2, ZNF536, NFYB, ZNF239, DMRTA2, POU5F1, CENPA, CDX4, FOXG1, ZNF878, BHLHA15, ELF5, ELK1, ZNF837, POU4F1, CREB3L4, SALL4, HOXA1, MTERF3, HMGN3, KLF5, LHX9, SPDEF, TFAP2C, ZIC3, BMAL2, AHRR, ZNF215, E2F5, GATA2, ZNF530, ZNF202, MTF2, GBX2, E2F8, THAP10, ZNF280A, FOXD1, HSF1, ALX1, TEAD2, FOXA2, CEBPZ, ZSCAN18, ZNF22, OLIG2, TSC22D1, MEIS3, ZNF217, POU3F2, SOX1, PEG3, ZNF730, XBP1, ETV1, CENPX, ZFP69B, HIF1A, NPAS2, ARNT2, ZNF888, HAND1, TP63, KDM5B, HMG20B, PURG, ZNF138, SP9, NFIB, ZNF100, BCL11A, RFX8, POU3F4, TWIST1, FOXM1, ZNF695, NKRF, ZNF90, ZNF714, ETV4, ZNF511, TCF4, ZNF428, ZFP28, DLX1, MTERF1, ELF3, CSRNP3, TERF1, TFAP2A, ZNF680, SREBF1, ZNF691, BHLHE40, ZNF883, REXO4, HOXC11, FOXH1, ZBTB9, ZSCAN9, MSANTD4, E2F7, SOX21, GATAD2A, ZNF324B, TGIF2, JUN, DACH2, HEY1, FOXA1, TSHZ2, ZNF300, ZNF598, MNX1, SP7, ZNF146, NR2F6, ZNF750, ZNF280C, FEZF1, E2F6, PAX9, ZFP90, ZBTB7C, ZNF496, LHX2, RARB, NCOA3, MYB, TFDP1, ARID3B, E2F1, DLX6, DACH1, ZMAT4, ZNF107, DLX2, FOXB1, NR2F1, ZBED4, ZNF92, NEUROG2, EGR1, ZNF850, PREB, POU3F3, GRHL1, SOX10, ZNF804A, SALL1, ZFP1, NANOG, SOX9, ESR1, HMGA2, HOXB1, PAX5, SOX2, TBXT, PCGF6, SALL2, ZIC5, ZNF823, ATF1, GLMP, E2F4, MEIS2, BHLHE23, NME2, CXXC4, ZNF367, DNMT1, ZNF93, EHF, THAP1, THYN1, NFXL1, TMF1, ZNF485, BNC1, CREB3L1, SOX15, E2F2, PBX3, SREBF2, PAX6, HESX1, HES6, SALL3, TCF3, MYBL2, TEAD4, GATA3, CHAMP1, OTX2, YY2, OLIG1, HOXB9, ZNF35, MBD3, HES3, ZNF670, MSGN1, KDM2B, ZFP69, CBX2, ISL1, ZNF668, NPAS3, WT1, DZIP1, ST18, PITX1, GRHL3, SOX11, ZBTB12, TFCP2L1, ZFHX4, ZNF521, FOXD3, CEBPG, HMGA1, SMYD3, TBP
Column: NIHMS1941900-supplement-5.xlsx-BA_TEB_CHEA-TF

Genes (244): HIVEP2, THRA, ETV3, MAFK, BHLHE40, HLX, MEOX2, ALX4, ZNF853, FOXD1, ELF1, MEF2C, TCF12, HIC1, HIF3A, HOXD8, CSRNP1, FOXP2, TCF4, TBX20, SMAD9, ETV6, STAT6, SRF, NR1D1, STAT3, TCF7L2, FOXF1, ELK3, AHR, TSHZ3, IRX1, ETS2, EBF4, NFIB, MKX, KLF5, KLF9, ZNF488, GATA2, NFIX, HOXA2, FOSL2, BHLHE41, EPAS1, FOXO1, IRF6, SP100, ZSCAN18, SETBP1, NR1H3, RARB, PRDM1, FOS, EGR1, SCX, AEBP1, MEIS3, GLIS3, TBX15, EBF2, SNAI1, TCF7L1, IRX3, POU6F1, BNC2, CEBPD, NR1H2, HEY1, PRRX2, MEIS1, MEF2A, FOXA1, ZBTB16, TRPS1, FOSL1, HAND2, ZNF469, HEYL, PBX3, KLF2, FOXQ1, RELB, EGR4, ELF5, RORA, PPARD, TEAD3, HIF1A, PPARG, SIX1, SOX8, FOXF2, EBF3, EHF, OSR1, MAF, ZNF750, HIVEP3, TSHZ2, THRB, TEAD1, NR4A2, RUNX1, BCL6B, GLI1, RXRA, HES4, ELF3, SOX2, TEF, NFIA, HOXB2, RARG, PAX8, BNC1, NR2F1, MSX1, ATOH8, ETS1, NACC2, PLAGL1, ZBTB7A, ZNF423, RFX8, JUND, ZEB2, RELA, GATA3, TP63, PRDM16, TCF21, ZHX2, JUN, OLIG2, MEIS2, NR3C1, OLIG1, ZNF365, TWIST1, TFCP2L1, VDR, HNF1B, SOX13, ATF3, EGR3, PRDM6, GLI2, GLI3, FOXS1, KCNIP3, NFIC, SNAI2, KLF7, FOXL1, TFAP2C, TBX3, ARID5A, BACH1, HOXA3, HOXB3, SIX5, PRDM8, NR4A3, FOSB, SOX17, MEOX1, ARNT2, ZFHX4, ZEB1, NPAS2, KLF10, EBF1, FOXC2, TWIST2, TFAP2A, KLF6, ZBTB4, IRF1, TGIF1, TBX18, RUNX2, ZBTB47, CASZ1, GRHL3, GRHL2, MAFF, OSR2, HOXA4, ESR1, HEY2, ERG, GLIS1, BCL6, MSC, NFKB2, ZNF25, SOX7, CEBPB, SMAD3, KLF3, MITF, JAZF1, KLF12, TEAD2, NR4A1, SHOX2, ZNF436, NR2F2, PBX1, ZNF503, NFATC1, MYRF, PLSCR1, TBX5, STAT5A, HOXB5, NFIL3, NFE2L2, ZHX3, CEBPA, KLF4, PRRX1, PGR, GLIS2, MXI1, GATA4, HOXC6, CREB3L2, GATA6, SOX10, SOX18, MAFB, HHEX, SALL1, JUNB, HLF, HOXA11, JDP2, EGR2, NFATC4, TSHZ1, ZNF704, SOX9
Column: NIHMS1941900-supplement-5.xlsx-BA_Duct_CHEA-TF

Paper: PMC10840493
